Paper: PMC10086368
Source: Rummagene, which extracts columns of genes from supplementary tables. Genes are given as human symbols even where the study used another organism, and not in the table's order.

Column: Table1.xlsx-Table_S1-Table_S1_Gene_information_in_modules_closely_related_to_COPD_and_AF
Genes (524): ABCG1, ABCG2, ABL1, ABRAXAS1, ACKR1, ACP5, ACSS2, ADAM23, ADAM28, ADAMDEC1, ADCYAP1, ADGRG7, ADK, ADORA3, ADPRHL1, ADTRP, AFF3, AIM2, AKNAD1, ALG1, ALKAL1, ALOX15B, ALPP, AMMECR1, AMPH, ANKRD22, AOAH, APOBEC3B, APOBR, ARHGEF16, ARL4A, ATF2, ATP5MK, ATP6V0D2, BAAT, BCL11B, BCOR, BEND6, BHLHE22, BLZF1, BPI, BST1, BTG2, C1orf210, C2orf69, C4BPA, C9orf72, CA1, CACYBP, CALD1, CAMK1G, CARD6, CASP5, CATSPER2, CCDC125, CCL14, CCL15, CCL17, CCL18, CCL21, CCL23, CCL24, CCN4, CCR6, CD163, CD163L1, CD1A, CD209, CD226, CD28, CD300A, CD300C, CD33, CD38, CD3D, CD3E, CD3G, CD40LG, CD5, CD79A, CD79B, CD84, CD8A, CD96, CDC45, CDCP1, CDK2, CDK8, CDKAL1, CDKN2C, CDKN3, CEMIP, CENPN, CEP295, CEP55, CHMP6, CHRDL2, CHRM3, CHRNA1, CHST13, CIITA, CILP, CKAP2L, CLC, CLEC10A, CLEC4D, CLEC5A, CLIC5, CLTRN, CMKLR1, COA8, COL10A1, COL1A1, COL6A5, CORIN, COX11, CPAMD8, CPXM1, CR1, CRCP, CSF2, CSF2RA, CSTA, CT45A5, CTLA4, CTSG, CTSK, CTSS, CTSV, CXCL10, CXCR1, CXCR3, CXCR4, CXCR6, CYP2C18, CYP39A1, CYP3A5, CYTL1, DCSTAMP, DDB1, DDX54, DDX6, DEFA1, DEFA1B, DEFA3, DEFA4, DEPTOR, DLGAP5, DLX5, DMC1, DMPK, DMRT2, DMRTA1, DNAJC3, DNASE2B, DRD3, DTNA, DUSP10, DYNAP, EAF2, EBI3, EDN1, EIF2AK4, ELANE, ELMO2, ENPP3, ENTPD3, EPHB1, ERAP2, ERGIC1, ERLIN2, ESR1, F11, FAM86B1, FAP, FBLN7, FBXO32, FCAR, FCGR1A, FCGR2B, FCMR, FCRLB, FEM1B, FFAR4, FGA, FGG, FHL2, FKBP5, FLNC, FMC1, FMO5, FNDC1, FOLR2, FRAT1, FREM1, GALNT13, GALNT3, GALNT5, GATA5, GATM, GFI1, GGT7, GK, GLCCI1, GLDC, GLIPR1, GLRB, GLUL, GM2A, GOLGA8A, GPAM, GPD1, GPNMB, GPR18, GREM1, GRM8, GSDMC, GTSF1, GZMA, GZMK, GZMM, H4C8, H6PD, HACD4, HAUS2, HBD, HBG1, HBG2, HBM, HCAR2, HCAR3, HEATR3, HECTD2, HECW2, HEXA, HEXD, HLA-DQA1, HLA-DQB1, HMBS, HOPX, HP, HPR, HSD17B7, HTR2B, ICA1, ICA1L, IDH1, IDO1, IGFBP3, IGFL3, IGLL1, IGSF21, IL12RB1, IL18RAP, IL2RA, IL4I1, IP6K3, ITGA8, ITK, KAZALD1, KCNJ2, KCNK13, KCNK3, KCNQ1, KCTD14, KCTD7, KDELR3, KIAA0319L, KIAA0408, KIAA0930, KIF16B, KIRREL1, KLHL6, KLRG1, KNSTRN, KYNU, LAIR1, LAIR2, LAMA2, LAX1, LCAT, LDLRAD4, LGI2, LIN9, LMOD3, LOX, LPAR5, LRP2, LRRC25, LRRC31, LTB, LYST, MAD2L1, MAGT1, MANSC1, MAP1LC3C, MBD4, MCAM, MCHR2, MCMDC2, MED17, MGST1, MLYCD, MMP2, MMP9, MMRN1, MOCOS, MOGAT1, MOXD1, MPEG1, MPO, MPZL1, MPZL2, MS4A3, MS4A4A, MTHFSD, MXRA5, MYCT1, MYO3B, NCMAP, NDUFAF7, NID1, NLRC4, NLRP12, NPL, NPTX2, NTN3, NUBPL, NUCKS1, NXNL1, ODAM, OLFM4, ORM1, ORM2, OTC, P2RY6, PACRGL, PAMR1, PATE2, PBK, PCDHB3, PDE1A, PDZK1IP1, PDZRN4, PEAR1, PEBP4, PEDS1-UBE2V1, PEMT, PER1, PGC, PHACTR3, PHEX, PI15, PIGX, PILRA, PIP4K2B, PLA1A, PLA2G1B, PLA2G2A, PLA2G2D, PLA2G7, PLAT, PLAUR, PLEKHA6, PLIN5, PLLP, PLTP, PLXNA4, PNMA3, PNOC, POGZ, POU6F1, PPM1K, PRELP, PRF1, PRKG2, PRR15L, PRSS16, PSPH, PTGER1, PTGIS, PTGR2, PTN, PVRIG, PXMP4, RAB30, RAB9B, RAE1, RANBP3L, RAPH1, RASD1, RASGRF1, RAX2, RGS18, RHBDL2, RHEX, RHOH, RIPOR2, RNASE3, RNASE6, RNF213, RORB, RPL29, RPL8, RSPO3, RTL8B, S100A3, SAMHD1, SCNN1G, SCRG1, SDHAF1, SDHAF3, SELL, SERPINE2, SFRP1, SGCD, SH3BP2, SH3PXD2B, SHISA2, SHROOM4, SIDT1, SIGLEC10, SIGLEC7, SIGLEC8, SIGLEC9, SLAMF1, SLAMF8, SLC10A4, SLC22A15, SLC22A3, SLC25A40, SLC25A51, SLC2A5, SLC2A9, SLC35G1, SLC45A3, SLC5A8, SLCO4C1, SLX4IP, SMIM8, SMOC2, SMPDL3B, SNAP25, SNAPC1, SOX9, SPC24, SPDYE1, SPINK1, SPINT3, SPOCK1, SPP1, SPTLC3, SQLE, SRPX2, SSTR2, STAP1, STAR, STIMATE, STRIP2, SULF1, SUSD3, SYBU, SYT15, TAGAP, TARP, TATDN3, TBX4, TDO2, TDRD1, TENT5B, TESPA1, TEX14, TFCP2L1, TGFA, THBS2, THBS4, THYN1, TIMD4, TIMP4, TIPE2, TLR10, TLR6, TLR8, TM4SF18, TMEM106A, TMEM176B, TMEM37, TMEM52B, TNFRSF17, TNFSF8, TOP2A, TRAT1, TREM1, TREM2, TUBB3, UBL7, ULBP2, UPK3BL1, USP49, UTS2B, VEGFD, VSIG4, VWC2, WDFY4, WHAMM, XAGE1A, XAGE1B, YAF2, YRDC, ZFP42, ZNF101, ZNF14, ZNF215, ZNF223, ZNF486, ZNF600, ZNF652, ZNF716, ZNF738, ZNF77, ZNF785, ZNF786, ZNF860, ZNF93

Column: Table1.xlsx-Table_S1-Unnamed_1
Genes (791): AASDHPPT, ABCA5, ABCA9, ABCB10, ABCB4, ABCC9, ABCG1, ABHD3, ABHD5, ABLIM3, ACAP2, ACSM5, ACTR6, ADAM10, ADAM19, ADCY4, ADRB2, ADSS2, AEBP2, AFG2A, AHR, AHRR, AIMP1, AIRIM, AK9, AKAP11, AKAP7, ALAS1, ALAS2, ALDH5A1, ALKBH8, ANAPC7, ANG, ANK1, ANKRD13C, ANKRD22, ANKRD23, ANKRD44, ANO3, ANXA7, AP1AR, AP3S1, APAF1, APCDD1L, APIP, APOBEC3B, ARAP3, ARGLU1, ARHGAP18, ARHGAP24, ARHGAP42, ARHGAP6, ARHGEF37, ARID4A, ARIH1, ARL1, ARL13B, ARL15, ARL6IP1, ARL6IP6, ARMC8, ARMCX4, ARRDC3, AS3MT, ASMTL, ASPG, ATF1, ATN1, BACH1, BAG4, BAZ2B, BBLN, BBS10, BBS7, BBX, BCLAF3, BCOR, BID, BIRC6, BLZF1, BOD1L1, BOLA2, BRD4, BTBD8, C17orf75, C1QA, C1orf105, C1orf216, C1orf56, C2CD5, C2orf76, C4orf33, C4orf46, C6orf62, C8orf48, CAAP1, CABLES2, CAPN7, CARNMT1, CBFB, CCBE1, CCDC102B, CCDC117, CCDC121, CCDC141, CCL11, CCNJ, CCPG1, CD248, CD2AP, CDC14B, CDC7, CDK1, CDK18, CDK5R1, CDKN1B, CDKN2AIP, CEBPZOS, CENPC, CENPQ, CEP19, CEP192, CEP43, CEP57, CEP57L1, CEP85L, CFAP300, CFAP418, CFAP44, CHD2, CHEK2, CHORDC1, CHUK, CINP, CISD2, CLDND2, CLEC14A, CMTR2, CNOT11, CNTN3, COCH, COG6, COMMD2, COQ2, CORO1C, COX16, CPEB2, CPEB3, CPOX, CRCP, CREB3L1, CRISPLD1, CRLF3, CSGALNACT2, CTBS, CTTNBP2, CUL2, CXorf38, CYP46A1, DBR1, DCK, DCPH1, DCXR, DDX18, DDX43, DERL1, DEXI, DFFB, DHFR2, DLC1, DMXL2, DNAAF2, DNAAF4, DNAI4, DNAI7, DNAJB9, DNAJC12, DOK6, DPH6, DPM1, DPP7, DRAM2, DTD2, DTL, DZIP3, EAF1, EAPP, ECM1, ECSCR, EDARADD, EDEM1, EEIG2, EIF1AX, EIF2AK3, EIF5A2, ELMOD2, ELOC, ELOVL4, EMSY, ENPP2, ENPP5, EP300, ERF, ERGIC2, ERO1A, ESR1, ETAA1, ETNK1, EXOC2, EXTL2, EZH2, F3, FAIM, FAM114A2, FAM171B, FAM20B, FAM221A, FAM76B, FAM91A1, FANCF, FAT4, FBXO21, FBXO3, FBXO5, FIGNL1, FLCN, FMR1, FNBP1L, FOXK1, FPGT, FRK, FRRS1L, FXYD6, FZD2, FZD7, G3BP2, GABPB1, GABRB1, GALNT3, GAN, GART, GAS2, GATAD2A, GCFC2, GCH1, GEMIN2, GET1, GFOD1, GID8, GK, GLCE, GLIS3, GLMP, GLOD4, GMCL1, GNPNAT1, GOLGA5, GOLPH3, GORAB, GPALPP1, GPX8, GREB1, GRINA, GSAP, GSG1L, GTF2H5, GYPC, GYS1, H2AC6, H2AJ, H3-3A, HACE1, HAPLN1, HAUS6, HBS1L, HCCS, HDIP1, HDX, HEATR5A, HEATR5B, HECW2, HERPUD2, HMGB2, HMGB3, HMGCR, HNRNPA1, HOXC6, HRC, HSD17B11, HSF2, HSPA4L, HSPA9, HYAL1, HYAL2, HYCC2, IDH1, IFI16, IFI44, IFIT5, IFNGR1, IFRD1, IFT22, IFT70A, IFT74, IFT81, IGDCC4, IGFBP5, IGFBPL1, IKBIP, IL15, IL17C, IMPA1, IMPACT, INTS2, INTS6L, IRAK1BP1, IRF2BP2, IRS1, ITGA1, ITGA5, KBTBD3, KBTBD7, KCTD3, KCTD9, KDELR2, KDM1B, KDSR, KIAA1586, KIF15, KIF21A, KLHDC3, KLHL13, KLHL2, KLHL20, KLHL32, KRABD2, KRABD4, L3MBTL3, LAMTOR3, LBR, LCA5, LCOR, LDLRAD3, LDLRAD4, LGI4, LIFR, LIMS2, LMBRD2, LNPK, LRCH2, LRIG3, LRP10, LRP12, LRRC32, LRRC34, LRRCC1, LRRK2, LSM1, LSM5, LUC7L3, LY6K, LY75, LZTFL1, MALL, MAMDC2, MAN2B1, MAP3K5, MAP4K3, MAP9, MAPK1, MAPK12, MAPT, MAT2B, MBIP, MBOAT1, MBP, MDFIC, MED13, MED23, MED28, MED30, MED7, METTL14, MFN1, MFSD8, MIA2, MICA, MICU3, MIER1, MISO1, MITD1, MLPH, MLYCD, MMP12, MMP15, MMP26, MMRN2, MOB1A, MOB1B, MOB4, MORC3, MPHOSPH6, MPPED2, MPV17L, MRE11, MREG, MRPL19, MRPL44, MRPL50, MSANTD2, MSRA, MTMR4, MTPN, MTURN, MYO18B, MYO1C, MYOCD, MZT1, NAF1, NAP1L2, NBDY, NBPF20, NCEH1, NCKAP5, NDC80, NDUFAF7, NECTIN3, NEK5, NFASC, NFYB, NHLRC2, NHLRC3, NHS, NIPSNAP3A, NMRK2, NOTCH4, NOVA1, NRBF2, NRIP1, NT5E, NTAQ1, NTS, NUP160, OAZ2, ODF2L, OLFML3, OLR1, OPN3, OR2H2, ORAI2, OSBPL11, OSR1, OSTM1, OTUD6B, OXR1, P4HA1, PABPC5, PALS1, PAQR9, PARG, PARVB, PCDHB15, PCDHB5, PCF11, PCGF5, PDE12, PDE6D, PDGFA, PDGFD, PDIK1L, PECAM1, PEG3, PELI2, PENK, PER2, PEX13, PEX6, PGAP1, PGM3, PIAS1, PIBF1, PIGA, PIGN, PIP4P2, PKP2, PLA2G4A, PLAGL1, PLBD2, PLEKHA3, PLSCR1, PLSCR4, PLVAP, PM20D2, PMVK, PNISR, PNPLA6, PNPT1, POGLUT3, PPAT, PPIL4, PPIP5K2, PRC1, PRCC, PRELID3B, PRIM2, PRKDC, PRPF39, PRR32, PRTFDC1, PSMD5, PSRC1, PSTK, PTGR2, PTPN20, PXDNL, RAB4B, RAD52, RAP2B, RAPGEF4, RASIP1, RASL11B, RASSF3, RBBP5, RBM12B, RBM3, RBM38, RBM4, RBM43, RBM7, RBMXL1, RBPMS2, RESF1, REV3L, RHNO1, RIMKLB, RIMOC1, RINT1, RLN2, RMI1, RNASE2, RNASE4, RPAIN, RPN1, RRM2B, RRN3, RRP15, RSBN1, RSF1, RSKR, RUFY3, RWDD3, RXYLT1, RYK, SACS, SAMD9, SAXO6, SCAF8, SCML1, SCP2, SDCBP, SEC22B, SEC61G, SEC62, SEL1L2, SELENOI, SEMA3G, SEPHS1, SERINC5, SETD5, SGCA, SGCE, SGIP1, SHC4, SHOC2, SHPRH, SIGLEC15, SIPA1L3, SIRT1, SLAIN1, SLC16A4, SLC18B1, SLC25A17, SLC25A20, SLC25A23, SLC25A33, SLC35D1, SLC39A10, SLC3A1, SLC4A3, SLC4A4, SLC6A1, SLC6A8, SLC71A1, SLC71A2, SLCO2A1, SLFN5, SLITRK4, SMARCA2, SMARCD3, SMIM17, SMNDC1, SMPD1, SMS, SNAI2, SNX22, SNX30, SOAT1, SOCS6, SOST, SP3, SPA17, SPAST, SPATA18, SPATA2L, SPCS3, SPDL1, SPIN4, SPRED1, SPRTN, SPTAN1, SPTSSA, SRBD1, SRD5A1, SRD5A3, SRL, SRPK2, SRSF10, SRSF11, SRSF8, SS18L1, SSR1, STAG1, STARD3NL, STEAP2, STXBP4, STXBP5, SUDS3, SYCP2, SYNE1, SYNPO2L, TAC3, TAF3, TAF5, TAGLN2, TAPBPL, TARS3, TASP1, TCAIM, TCEAL1, TCEANC, TCERG1, TCF12, TDRD6, TENT5B, TET1, TGS1, THAP1, THAP2, THG1L, THNSL2, THSD7B, TIGD1, TLN1, TM7SF2, TMA16, TMEM128, TMEM14A, TMEM163, TMEM170A, TMEM170B, TMEM237, TMEM256, TMEM268, TMEM52B, TMEM68, TMEM87B, TMF1, TNFAIP8, TNKS2, TNNI3K, TNNT3, TOPORS, TOX, TOX4, TP53INP2, TRA2A, TRAPPC3L, TRIM33, TRIM61, TRMT11, TRMT13, TRPS1, TRRAP, TRUB1, TSC22D2, TSHZ1, TSPAN18, TTC33, TTC39A, TUBE1, TULP4, TVP23B, TWIST1, TXN, TXNDC16, UBE2J1, UBL3, UBR5, UBTD2, UCP2, UFL1, UFM1, UPF2, UPF3B, USP44, USP8, VAT1, VIPR1, VMA22, VPS13C, VPS41, VWA8, WDFY1, WDR44, WDR89, WDSUB1, WNT2, XG, XIRP1, XPOT, XPR1, XRN1, YES1, YIPF4, YTHDC1, YY1, ZBED4, ZBTB10, ZBTB34, ZC3H12D, ZDHHC13, ZDHHC15, ZDHHC17, ZDHHC20, ZDHHC21, ZEB2, ZFAND1, ZFAND4, ZKSCAN7, ZMAT1, ZMYM1, ZNF112, ZNF184, ZNF208, ZNF217, ZNF230, ZNF233, ZNF25, ZNF26, ZNF267, ZNF280C, ZNF322, ZNF326, ZNF383, ZNF404, ZNF426, ZNF439, ZNF506, ZNF518A, ZNF529, ZNF547, ZNF552, ZNF567, ZNF571, ZNF626, ZNF628, ZNF658, ZNF665, ZNF670, ZNF680, ZNF708, ZNF718, ZNF738, ZNF75A, ZNF780A, ZNF850, ZNF891, ZNRF2, ZSWIM6, ZXDA, ZYX

Column: Table1.xlsx-Table_S1-Unnamed_2
Genes (234): ADAM28, ADAMDEC1, ADAP2, AKAP19, AMPD1, ANPEP, ARHGAP30, ARHGAP9, ARL11, ARRB2, BBS12, BCL11B, BLNK, C16orf54, C16orf89, C3AR1, CALHM5, CAPG, CASP1, CASQ1, CCL13, CCL18, CCL19, CCL5, CCL8, CCR1, CCR2, CCR5, CCR7, CD14, CD1C, CD2, CD27, CD28, CD300A, CD300LF, CD37, CD38, CD3D, CD44, CD48, CD52, CD53, CD69, CD8A, CENPE, CLEC4A, CMA1, CORO1A, CPVL, CRTAM, CSF2RB, CST7, CTPS1, CTSK, CTSS, CXCL10, CXCL11, CXCL12, CXCL13, CXCL16, CXCL9, CXCR6, CYBA, CYTIP, DACT1, DENND2D, DNASE2B, DOCK8, DUSP14, EOMES, EVI2A, EVI2B, FCER1G, FCGBP, FCN1, FOLR2, FUCA1, FYB1, FZD10, GIMAP2, GIMAP4, GMFG, GPR171, GPR18, GPR65, GSTT2, GZMA, GZMK, HAVCR2, HCK, HCLS1, HCST, HGF, HLA-DMA, HLA-DMB, HLA-DPA1, HLA-DPB1, HLA-DRA, HMOX1, HPGDS, HPSE, HRH1, ICAM4, IDO1, IGK, IGLL5, IGSF6, IL10RA, IL12RB1, IL2RB, IL2RG, IP6K3, IPCEF1, IQGAP2, IRAG2, IRF8, ISG20, ITGAL, ITGAM, ITGB2, ITK, JAML, JCHAIN, KLRB1, LAPTM5, LCK, LCP1, LCP2, LGMN, LILRA2, LIPA, LMO2, LPXN, LRP4, LST1, LY86, LY96, LYN, MAFB, MLKL, MNDA, MPEG1, MS4A1, MS4A14, MS4A6A, MYO1E, MYO1F, MZB1, NALF2, NCF2, NCOR2, NKG7, NKX3-1, NLRC4, NOD2, NOP16, NPL, NRROS, P2RY10, PCDH18, PCOLCE, PCSK1, PID1, PIK3CD, PILRA, PIM2, PIR, PLA2G7, PLAU, PNOC, PPTC7, PRKCB, PSTPIP1, PTGER2, PTGFR, PTPN22, PWWP3B, PYCARD, RAC2, RB1, RGS10, RHOH, RNASE1, RNASE6, RPS6KA1, RUBCNL, RUNX3, RYBP, SASH3, SDC1, SERPINA1, SERTAD4, SH2D1A, SIDT1, SIGLEC1, SIGLEC16, SIGLEC7, SLAMF7, SLAMF8, SLC10A4, SLC38A6, SLC9A9, SLFN13, SNX10, SPATA7, STMN2, SYPL2, TACC1, TEKT3, TENT5C, TFEC, THEMIS, THEMIS2, TIMM8A, TLR1, TLR7, TMC8, TMEM106A, TMEM130, TNFRSF17, TNFSF10, TNFSF13B, TRAF3IP3, TRAT1, TREM2, TRIM22, TYROBP, UBASH3A, UTS2, VAMP8, VAV1, VMO1, ZNF189

Column: Table1.xlsx-Table_S1-Unnamed_3
Genes (1220): AAK1, AASS, ABCA6, ABCC4, ABCD2, ABHD18, ABTB3, ACAN, ACCS, ACER3, ACKR4, ACLY, ACP5, ACP6, ACSF2, ACSF3, ACTA1, ACTA2, ACTN4, ACVR1, ADAM33, ADGRF5, ADH1B, ADIPOR1, ADORA3, ADPRM, AFG2B, AGAP4, AGPS, AGTR2, AIDA, AIM2, AK5, ALDH1A1, ALDH2, ALPK2, AMD1, AMFR, ANGPTL1, ANGPTL4, ANKRD10, ANKRD12, ANKRD29, ANKRD36, ANKRD50, ANKRD9, ANLN, ANO5, ANP32E, ANTXR1, ANXA13, ANXA4, AP2B1, AP3B2, APLNR, APLP1, APLP2, APOL4, AR, ARF4, ARFGAP3, ARG1, ARHGAP23, ARHGAP26, ARHGEF15, ARL2BP, ARL4D, ARL6, ARMC1, ARPC5, ART4, ASB1, ASB12, ASB9, ASPN, ATAD1, ATAD2, ATG10, ATL2, ATP13A5, ATP1B4, ATP2B1, ATP6V0E2, ATP6V1C1, ATP6V1G1, ATP6V1G2, ATP8B1, ATP8B4, AVPI1, B3GALNT1, B3GALT2, B3GLCT, B4GALT6, BACH2, BAG5, BBS1, BBS5, BCAP29, BCKDHB, BCL2L15, BCLAF1, BEX4, BFSP1, BIRC5, BMP7, BMPR1A, BORA, BRD2, BRMS1L, BRWD1, BSPRY, BST1, BST2, BTNL8, BUB1, BUB1B, BUB3, BZW1, C15orf40, C19orf84, C1QC, C1QTNF1, C1QTNF2, C20orf203, C3orf38, C3orf80, C5orf24, C7, C8orf88, CA11, CA14, CA2, CAB39L, CACNA1D, CALHM2, CALHM6, CALR, CAMK2D, CAMTA1, CARD8, CARNS1, CASD1, CASK, CASP12, CASTOR2, CAT, CAV1, CAVIN3, CBARP, CBLL1, CBLN1, CBR3, CBR4, CBX3, CC2D2B, CCDC126, CCDC146, CCDC152, CCDC163, CCDC169, CCDC170, CCDC68, CCDC82, CCDC9B, CCL28, CCNB2, CCND1, CD1D, CD200R1, CD58, CD72, CD9, CD99, CDA, CDC14A, CDC37L1, CDC42, CDC42SE1, CDC42SE2, CDC50B, CDC6, CDCA2, CDH11, CDH2, CDK2, CDK9, CDKAL1, CDNF, CDO1, CELSR2, CENPH, CENPK, CENPL, CENPN, CEP120, CEP164, CEP55, CEP83, CETN3, CETP, CFAP263, CFHR2, CHAC2, CHGB, CHIC2, CHKA, CHMP1B, CHRDL2, CHST9, CHSY3, CIART, CITED2, CKAP4, CKS2, CLC, CLDN15, CLDND1, CLEC12A, CLEC2B, CLEC2D, CLIC6, CLK1, CLSTN2, CMPK2, CMTM2, CNBD1, CNGA1, CNN3, CNOT7, CNOT8, CNST, CNTLN, COA5, COG3, COG5, COL12A1, COL14A1, COL15A1, COL18A1, COL1A2, COL23A1, COL24A1, COL3A1, COL4A3, COL4A5, COL5A2, COL8A2, COLEC12, COLQ, COMMD8, COQ8A, CORO2B, CPAMD8, CPE, CPEB4, CPNE5, CPNE8, CPT1A, CREB1, CRTAC1, CRYZ, CRYZL1, CSDC2, CSF1, CSF1R, CSF2RA, CSTF2T, CTHRC1, CTSC, CTSD, CTSW, CTSZ, CUL4B, CWC22, CXADR, CXCR2, CXCR4, CXXC4, CYB5B, CYB5R2, CYBRD1, CYFIP2, CYP20A1, CYP2J2, CYP3A4, CYP4F12, DACT3, DAPP1, DCAF17, DCLK1, DCLRE1C, DCUN1D4, DDX19B, DDX3X, DDX55, DDX59, DDX60, DENND5A, DENND5B, DEPDC1, DEPDC7, DGKI, DHRS9, DHTKD1, DICER1, DIPK1C, DIRAS3, DLD, DLG1, DLG2, DLL1, DMAC1, DNAI3, DNAJB1, DNAJB4, DNAJC10, DNAJC14, DNAJC27, DNAJC3, DNAJC6, DNAL1, DNLZ, DNM3, DOCK1, DOK5, DPH3, DPY19L2, DPY19L4, DSG1, DSN1, DTX3L, DUS4L, DUSP1, DUSP10, DUSP5, DYNC2LI1, DYNLT2, EBF2, ECM2, ECT2, EDEM3, EFCAB7, EFHD1, EFNB2, EGF, EGFR, EGLN1, EGR1, EGR2, EHD3, EID2B, EID3, EIF1AY, EIF2AK2, EIF2S3, EIF4E, EIF5A, EIF5B, ELAPOR2, ELF1, ELOVL2, EMC3, EMX2, ENC1, ENO3, ENOSF1, ENPEP, ENPP4, ENTREP2, EPB41L3, EPCAM, EPHA2, EPHA3, EPHX2, EPN3, EPSTI1, ERFE, ERP27, ERP29, ESF1, ESRRG, ETNPPL, ETV4, EVA1C, FABP3, FADS3, FAM13C, FAM185A, FAM20C, FAM3B, FAR1, FASTKD2, FAXDC2, FBLN1, FBXO11, FBXO9, FCGRT, FGFBP1, FGFBP3, FGL2, FHOD3, FIP1L1, FIRRM, FITM2, FJX1, FKBP14, FKBP7, FLI1, FLNA, FLNC, FMNL2, FOS, FOXF1, FOXM1, FPR2, FRMD4B, FRMD6, FRZB, FSCN1, FSTL3, FXYD5, FZD3, FZD6, G2E3, G3BP1, GALNT1, GALNT16, GALNT18, GAPT, GAREM1, GAS1, GAS7, GATAD1, GATB, GATC, GBP1, GBP5, GCAT, GCNA, GDF10, GEMIN7, GGTA1, GJA4, GLIPR1, GLIS2, GLT8D2, GLTP, GLUL, GMDS, GMFB, GML, GNA14, GNAI3, GNB4, GNG8, GNL3L, GNLY, GNPDA2, GOLIM4, GPC3, GPC4, GPC5, GPC6, GPD1, GPD2, GPR107, GPR137B, GPR137C, GPR15LG, GPR160, GPR34, GPR52, GPR82, GPR83, GPRIN3, GPX7, GRAMD2B, GSE1, GSN, GSTT1, GUCY1B1, GZMB, H1-2, H2BC5, H4C8, HACD3, HAUS2, HBP1, HEATR3, HEG1, HEMK2, HERC5, HEXIM2, HEY2, HHATL, HIBADH, HIKESHI, HMBOX1, HMGCS2, HNRNPDL, HOGA1, HOMER1, HOMER2, HSD17B8, HSPA12B, HSPA4, HTRA3, IBA57, ICMT, ID3, IDS, IFI27, IFI35, IFI44L, IFI6, IFIH1, IFIT1, IFIT3, IFITM1, IGFBP3, IGFBP4, IGFBP6, IGIP, IGSF10, IL1RN, IL33, IL4I1, IMMP1L, INPP4A, INTU, IRF2, IRF7, IRF9, ISG15, ISLR, ISOC1, ITGA4, ITGB1BP1, ITIH2, ITM2A, ITPRID2, JMJD1C, JUN, KBTBD12, KBTBD8, KCNA2, KCNJ2, KCNJ3, KCNN3, KCNS1, KCNT2, KCTD21, KCTD6, KDELR3, KDM5D, KIAA1755, KIF11, KIF26A, KIF3B, KIF4A, KIT, KL, KLF2, KLF6, KLHDC1, KLHL18, KLHL21, KLHL4, KLHL5, KPNA5, KRABD3, KRTAP4-12, LACTB, LAIR2, LAMB2, LASP1NB, LBH, LDAF1, LDB2, LDB3, LEAP2, LEPR, LGALS3BP, LGR6, LIAT1, LIG4, LILRA3, LIN7C, LINGO1, LIPG, LMAN1, LMO1, LMOD3, LNX1, LOC389831, LOC728392, LOX, LPAR4, LRIF1, LRRC17, LRRC2, LRRC37A2, LRRC39, LTBP1, LTBP3, LTBP4, LURAP1L, LY6E, LYSMD1, MAB21L2, MAD2L1, MAMLD1, MAN1A1, MANEA, MAP1A, MAP3K1, MAP3K20, MAP7D1, MBNL2, MCAM, MCM8, MEAF6, MEF2A, MERTK, METRNL, METTL8, MFAP3, MFAP4, MFGE8, MGAM, MIB2, MICB, MIDN, MINDY3, MIS18BP1, MMP28, MMP9, MMRN1, MND1, MNS1, MOSPD1, MOXD1, MPL, MPZL2, MRO, MROH2A, MROH7, MRTFB, MS4A4A, MS4A7, MSL1, MSL2, MTCL1, MTDH, MTFP1, MTHFD2, MTLN, MTRR, MUC1, MVP, MX1, MX2, MYBL1, MYCT1, MYDGF, MYH9, MYL2, MYO1B, MYOM1, MZT2B, N4BP2L2, NAA16, NADK2, NAIP, NAP1L3, NAP1L5, NAPB, NAV3, NBEAL1, NCAM2, NCK1, NCOA1, NCOA2, NCOA3, NECAB1, NEK7, NEMF, NES, NETO2, NEXN, NFATC2IP, NFE2L2, NFIB, NLK, NLRC5, NME1, NMI, NMNAT2, NNT, NOL3, NOP2, NPIPB15, NPW, NPY1R, NPY5R, NR0B2, NR1H3, NR2C1, NRAS, NREP, NRG1, NT5C3A, NTPCR, NUAK1, NUDT13, NUDT4, NUF2, NUP62CL, NUS1, NXN, NXPE3, OAS1, OAS2, OAS3, OASL, OBSL1, OGDHL, OGFRL1, OGN, OIP5, OLFM4, OMD, OR1A1, OSBP2, OSBPL3, OSR2, OSTC, OTUD1, P2RX5, P2RX7, P2RY12, P2RY13, PABIR1, PACRGL, PAK6, PALM, PAMR1, PANK1, PARP12, PARP9, PARVA, PATL2, PBK, PCDH12, PCDHB4, PCDHB7, PCMTD2, PCNP, PCP4, PDE10A, PDE7A, PDE8B, PDLIM2, PDSS1, PDZD2, PEBP4, PGAP4, PGBD1, PGF, PGGT1B, PGK1, PGRMC1, PHACTR3, PHF14, PHF20L1, PHLDA1, PIGG, PIK3CA, PITHD1, PJA2, PJVK, PKD1L1, PKIB, PLA1A, PLAA, PLAC8, PLCB1, PLCD3, PLCH1, PLCXD3, PLCZ1, PLD5, PLEKHA2, PLEKHA5, PLEKHA7, PLEKHF2, PLEKHG1, PLS3, PLTP, PLXDC1, PLXNC1, PMEPA1, PMPCB, PNMA8A, POFUT4, POGLUT2, POLI, POLR1F, POMC, POMZP3, PON3, POT1, PPDPF, PPIF, PPP1R13L, PPP1R3A, PPP3R1, PPP6R2, PPWD1, PRKAA2, PRKCI, PRKD2, PRKG1, PRKX, PRMT3, PRMT8, PROK2, PRPS1, PRR11, PRR12, PRRG1, PRRG4, PRRX1, PRSS35, PRXL2B, PRXL2C, PSPH, PTBP3, PTDSS1, PTEN, PTER, PTGES3L, PTP4A2, PTPRD, PTTG1, PUM2, PYROXD2, QNG1, QPCT, QRSL1, QSOX1, RAB14, RAB18, RAB23, RAB28, RAB32, RAB33A, RAB8A, RAB8B, RABEP1, RAD23B, RAD51AP1, RAD54B, RAMP1, RAP1GAP2, RAPGEF2, RAPGEF3, RAPGEF6, RARB, RASGEF1A, RASSF2, RB1CC1, RBBP4, RBIS, RBM11, RBM15, RBM24, RCAN1, RCHY1, RCN2, RCOR3, RDH5, RECQL, REPS2, RERGL, REST, RETREG3, RFTN2, RFX7, RGMB, RGS1, RGS18, RGS3, RGS6, RGS7BP, RGS9BP, RIGI, RIPOR2, RIT1, RNF125, RNF138, RNF166, RNF180, RNF19B, RNF41, RNGTT, ROBO3, ROR1, RPL31, RPRD1A, RPS4Y1, RPUSD4, RRAS2, RSAD2, RSL24D1, RTN3, RTP4, RYR2, S100A12, S100A8, S100A9, S100P, S1PR1, SAFB, SALL2, SAMD13, SAMD9L, SAMHD1, SC5D, SCAF11, SCAMP1, SCARB2, SCN1B, SCN5A, SCRG1, SCRN3, SDC2, SDE2, SEC23A, SEC63, SELENOO, SELENOT, SELL, SEMA3C, SENP7, SENP8, SEPSECS, SERPIND1, SERTAD3, SET, SETBP1, SFPQ, SFRP4, SGPP1, SH3BGRL3, SHISA2, SIAH1, SIKE1, SIRAL2, SKAP2, SKI, SKIL, SLAMF6, SLC10A1, SLC12A5, SLC16A1, SLC16A9, SLC1A3, SLC20A2, SLC22A16, SLC22A3, SLC25A21, SLC25A32, SLC25A34, SLC25A6, SLC26A9, SLC27A3, SLC27A6, SLC2A12, SLC2A13, SLC31A2, SLC33A1, SLC35A3, SLC35E1, SLC45A2, SLC67A1, SLC6A16, SLC8A1, SLC9B2, SLC9D1, SLITRK6, SMAD1, SMAD5, SMC4, SMCO3, SMIM1, SMIM5, SMIM8, SMN1, SMU1, SNRNP27, SNRNP48, SNX16, SNX2, SNX4, SNX7, SOCS4, SOD3, SORBS1, SORT1, SOSTDC1, SOX18, SPART, SPATA6, SPEF2, SPESP1, SPINK2, SPINK5, SPMIP3, SPON1, SPRED2, SPRY2, SRFBP1, SRGAP2, SRPX, SRSF3, SS18, SSX2IP, ST3GAL6, ST6GALNAC1, STAB2, STAG2, STAMBPL1, STARD4, STAT1, STAT4, STAU2, STC2, STEAP4, STIM2, STK17A, STOM, STRADB, STS, STT3A, STX7, SUCLG2, SULF2, SULT1A1, SULT1A2, SUMO4, SUPT20H, SUSD2, SYDE2, SYNC, SYNGR3, SYNPO, SYNRG, TAB3, TAF12, TAF1A, TAF1L, TAFA5, TANK, TAP2, TBL1XR1, TBPL1, TC2N, TCEAL7, TCEAL8, TCF21, TCHP, TDO2, TEAD1, TEP1, TFAM, TFDP1, TFPI, TFPI2, TGFBR1, THAP9, THBS3, THSD7A, TIFA, TIGAR, TIMM13, TIMM17A, TIMP3, TM6SF1, TMCC3, TMEM107, TMEM119, TMEM140, TMEM150C, TMEM17, TMEM178A, TMEM200C, TMEM260, TMEM272, TMEM35A, TMEM38B, TMEM50B, TMEM65, TMOD2, TMOD3, TMTC4, TMX1, TNFAIP6, TNNT1, TOB2, TOGARAM2, TOX2, TP53I3, TPM2, TPX2, TRA2B, TRAK2, TREM1, TRHDE, TRIB2, TRIM2, TRIM23, TRIM45, TRNP1, TRNT1, TRPC4, TSN, TSPAN8, TTC32, TTF1, TUBA4A, TUBGCP5, TUSC3, TVP23A, TWSG1, TXLNG, TYMP, UAP1L1, UBE2D1, UBE2G1, UBE2L6, UBE2QL1, UBE2T, UGCG, UMAD1, UROS, USP1, USP18, USP34, USP45, USP46, USP9Y, VAMP4, VANGL2, VARS2, VCAM1, VDAC3, VEGFA, VEZF1, VIM, VIT, VNN2, VPS8, VSTM2L, VWA3A, VWDE, WEE1, WIF1, WIPF1, WIPF3, WWTR1, XAF1, XIRP2, XRCC4, YEATS4, YLPM1, YWHAZ, ZBED8, ZBTB20, ZBTB6, ZC2HC1C, ZCCHC10, ZCCHC7, ZCWPW2, ZDBF2, ZDHHC18, ZFP69B, ZFX, ZFY, ZHX2, ZMYM5, ZMYND12, ZMYND8, ZNF141, ZNF148, ZNF223, ZNF227, ZNF253, ZNF264, ZNF273, ZNF367, ZNF397, ZNF41, ZNF420, ZNF441, ZNF540, ZNF594, ZNF597, ZNF608, ZNF622, ZNF624, ZNF652, ZNF684, ZNF721, ZNF75D, ZNF763, ZNF791, ZNF83, ZNF883, ZWILCH

Column: Table1.xlsx-Table_S1-Unnamed_4
Genes (600): ABCD3, ABCG2, ABHD17B, ABRA, ABRAXAS2, ACBD3, ACBD5, ADAM9, ADCY1, ADGRA2, AGGF1, AKAP13, AKAP6, AKIRIN1, AKIRIN2, ALAD, ALDH1A2, ALKBH5, ALYREF, ANAPC10, ANAPC4, ANGPT2, ANGPTL7, ANKRD1, ANKRD26, ANO1, APH1A, APPL2, ARF6, ARFIP1, ARHGAP5, ARHGEF28, ARHGEF5, ARL4A, ARL4C, ARL6IP5, ARNT2, ARPP19, ARRDC4, ARSG, ASAH1, ASAP1, ASB11, ASCC1, ASH1L, ASPH, ATP2B4, ATP6V0A1, ATP6V1A, ATP6V1E2, AZIN1, B3GALNT2, B3GNT2, B4GALT5, BAG2, BCL2L1, BCO2, BEX2, BEX5, BHLHE40, BHMT2, BNIP3, BRCC3, BRD8, BTG2, C14orf132, C1S, C5orf22, C5orf63, CACNB2, CALCRL, CALM1, CALU, CAMSAP2, CAPRIN1, CAV2, CAVIN2, CBLN3, CCDC110, CCDC186, CCDC3, CCT2, CD46, CD93, CDC20, CDC27, CDC5L, CDCA7L, CDH19, CDH5, CDK17, CDK8, CDKN3, CDS2, CENPU, CEP290, CFAP69, CFH, CFL1, CFLAR, CHMP4B, CHRM2, CHRNA3, CHRNE, CIB2, CLCN3, CLDN10, CLIC2, CLIC4, CLINT1, CLIP1, CMKLR2, CNN1, CNOT1, CNTNAP3, COL21A1, COL4A4, COL6A6, COMMD10, CPED1, CPLX1, CPNE3, CPNE4, CREBL2, CREBRF, CRKL, CRTAP, CSNK2A1, CTDSPL2, CTNNA1, CTSB, CTSO, CYB5R3, CYBB, CYP1B1, CYP4X1, CYRIA, DBT, DCAF16, DCTN4, DDA1, DDB2, DDR2, DEDD, DEGS1, DIP2C, DLAT, DNAJA2, DNAJA4, DPT, DPYSL3, DR1, DRC12, DSG2, DYNC2H1, DYNLRB2, EDNRA, EFHC1, EIF4G1, ELK3, ELL, ELMO1, ENG, ENTPD1, EPB41L2, EPC1, EPRS1, ERBB2, ERCC4, ERCC5, ETS1, ETV1, EXOC5, EXPH5, EZR, F2RL1, F5, FANCI, FARP1, FAT3, FBLN5, FBN1, FBXO16, FBXO2, FBXO38, FBXO8, FCGR2B, FCGR2C, FCGR3B, FCN3, FDXR, FECH, FERMT2, FGF1, FGF14, FGF9, FGFBP2, FH, FHL1, FLOT1, FPR3, FRYL, FUT8, FXR1, GABARAPL1, GABPA, GADD45A, GALM, GALNT14, GANAB, GASK1B, GATA4, GBP3, GDE1, GDI2, GDPGP1, GEM, GJC1, GNA11, GNA13, GNAL, GNB1, GNS, GOLGA7, GPHN, GPR158, GRB2, GTF2I, GUCY1A1, GUF1, HADHA, HAND1, HAPSTR1, HCN1, HECTD1, HINT3, HIPK3, HMGB1, HMMR, HNRNPR, HRCT1, HSP90AB1, HSPB6, HSPD1, HSPG2, HTATSF1, ID1, IDH3A, IFIT2, IL20RA, INPP5A, IPO8, ITGA8, ITGB1, ITGB3BP, JAK1, JAK2, JAKMIP2, JUND, KCNE3, KCNE4, KCNK17, KCNN2, KCTD12, KCTD20, KDM6A, KHDC1, KIAA0040, KIF3A, KITLG, KLF15, KLF4, KLF7, KLHL7, KMT2E, KREMEN1, KRT14, LACC1, LAMP1, LANCL1, LAPTM4B, LARP4, LARS1, LDLR, LIMCH1, LPIN1, LRRC28, LRRC3B, LRRC69, LRRC8E, LRRN4CL, LSM12, LUZP1, LXN, LYAR, LYPLA1, LYZ, M6PR, MAP4, MAP7D2, MAPK1IP1L, MAPRE1, MAPRE2, MARCKSL1, MARF1, MBNL1, MCC, MCL1, MCOLN1, MED20, MEF2C, MEIS1, METTL25, MFSD6, MIA3, MID1IP1, MIER3, MINDY2, MIX23, MLH3, MLLT10, MMP1, MMP16, MPDZ, MPHOSPH8, MPHOSPH9, MRPL42, MSANTD4, MSR1, MST1, MTUS1, MYADM, MYL3, MYOT, NAB1, NAV2, NDFIP2, NDUFAF4, NEB, NEDD1, NEGR1, NEK3, NFS1, NIBAN1, NICOL1, NINL, NIPBL, NIPSNAP3B, NLE1, NLGN4X, NMD3, NMRAL1, NR1D2, NRAP, NSMAF, NUDT2, NUMA1, OCIAD1, OLFML2A, OSBPL6, OSBPL8, OSGEPL1, OSGIN2, OTC, P3H4, P4HB, PACRG, PACSIN2, PAFAH1B1, PAK2, PBXIP1, PCDHB8, PCYOX1, PDCD1LG2, PDE1A, PDE3A, PDE8A, PDIA3, PDK1, PDLIM3, PDLIM5, PDP1, PEA15, PEX26, PHACTR2, PHOSPHO2, PICALM, PIK3AP1, PIK3C2A, PIK3R1, PLA2G12B, PLA2G2C, PLCXD1, PLPP1, PMP2, PNO1, PNPLA8, POPDC1, POPDC3, PPARA, PPBP, PPM1L, PPP1R36, PPP1R3C, PPP1R9B, PPP4R3A, PRDM2, PROX1, PRPF6, PSD3, PSENEN, PSMD10, PTBP2, PTGS1, PTP4A1, PTPN14, QKI, R3HCC1L, RAB1A, RAB37, RAB3GAP1, RAB5A, RAB6B, RAD21, RALYL, RASSF5, RBAK, RDH13, RDX, RFLNB, RGCC, RGS5, RHEB, RHOA, RHOB, RHOBTB3, RHOJ, RIIAD1, RIOK3, RMP64, RND2, RNF115, RNF14, RNF146, RPAP3, RPH3AL, RPS6KA2, RPS6KA3, RRAD, RRAGB, RRM1, SAC3D1, SAE1, SAR1B, SCOC, SCYL2, SEC14L1, SENP1, SENP2, SERPINE1, SF3B1, SFXN4, SH2B3, SH2D3C, SH3BGRL, SH3D19, SH3PXD2A, SHCBP1, SIRPG, SKIC3, SLC12A2, SLC22A15, SLC25A27, SLC25A36, SLC25A37, SLC25A40, SLC25A45, SLC29A1, SLC30A5, SLC39A6, SLC43A3, SLC44A1, SLC6A6, SLC7A6OS, SLCO2B1, SLITRK5, SMC2, SNCAIP, SNX13, SNX19, SOCS2, SORBS3, SOS2, SOWAHC, SOX12, SOX17, SOX7, SP1, SPATA1, SPATS2L, SPIN1, SPIRE1, SPRYD7, SRGN, SRPRA, STIP1, STK38, STX16, SULT1C4, SYNJ1, SYNPR, SYPL1, SYTL2, SZRD1, TAB2, TAF1D, TAGLN, TBX20, TBX3, TCEAL2, TFCP2, TGFBR2, TGFBR3, TIPRL, TLR4, TM7SF3, TMEM182, TMEM230, TMEM245, TMEM259, TMEM71, TMT1A, TNFRSF10D, TNFRSF19, TNFSF13, TOMM22, TPD52, TPP1, TPR, TRDN, TRPM7, TSC22D3, TSPAN7, TST, TSTD1, TUG1, TXNIP, UBE2N, UBE2S, UBE4B, UHMK1, USO1, USP10, USP28, UTRN, VASP, VCL, VPS13B, VSNL1, VTA1, VXN, WARS1, WBP11, XPO7, YAF2, YARS1, YBX1, YIPF5, YTHDF3, YWHAE, YWHAH, ZBTB38, ZFAND2A, ZFP36L2, ZFR, ZFYVE21, ZKSCAN8, ZNF117, ZNF146, ZNF160, ZNF195, ZNF207, ZNF226, ZNF317, ZNF385B, ZNF391, ZNF43, ZNF431, ZNF462, ZNF503, ZNF532, ZNF566, ZNF644, ZNF649, ZNF655, ZNF675, ZNF700, ZNF711, ZNF880, ZWINT

Column: Table1.xlsx-Table_S1-Unnamed_5
Genes (128): ABCG1, ABCG2, ACP5, ADAM28, ADAMDEC1, ADORA3, AIM2, ANKRD22, APOBEC3B, ARL4A, BCL11B, BCOR, BLZF1, BST1, BTG2, CCL14, CCL18, CD28, CD300A, CD38, CD3D, CD8A, CDK2, CDK8, CDKAL1, CDKN3, CENPN, CEP55, CHRDL2, CLC, CPAMD8, CRCP, CSF2RA, CTSK, CTSS, CXCL10, CXCR4, CXCR6, DEFA1, DNAJC3, DNASE2B, DUSP10, ESR1, FCGR1A, FCGR2B, FLNC, FOLR2, GALNT3, GK, GLIPR1, GLUL, GOLGA8A, GPD1, GPR18, GZMA, GZMK, H4C8, HBG1, HEATR3, HECW2, HLA-DQB1, IDH1, IDO1, IGFBP3, IL12RB1, IL4I1, IP6K3, ITGA8, ITK, KCNJ2, KDELR3, LAIR2, LMOD3, LOX, MAD2L1, MCAM, MLYCD, MMP9, MMRN1, MOXD1, MPEG1, MPZL2, MS4A4A, MYCT1, NLRC4, NPL, OLFM4, OTC, PACRGL, PAMR1, PBK, PDE1A, PEBP4, PHACTR3, PILRA, PLA1A, PLA2G7, PLTP, PNOC, PSPH, PTGR2, RGS18, RHOH, RIPOR2, RNASE6, SAMHD1, SCRG1, SELL, SHISA2, SIDT1, SIGLEC7, SLAMF8, SLC10A4, SLC22A15, SLC22A3, SLC25A40, TDO2, TENT5B, TMEM106A, TNFRSF17, TRAT1, TREM1, TREM2, VEGFD, YAF2, ZNF223, ZNF652, ZNF738

Column: Table1.xlsx-Table_S4-Table_S4_Model_prediction_results_of_GSE76925
Genes (44): ADAM28, APOBEC3B, ARL4A, BCL11B, CCL14, CD38, CD3D, CD8A, CDK2, CDK8, CDKAL1, CEP55, CHRDL2, CLC, CTSK, DNAJC3, FCGR1A, GOLGA8A, IGFBP3, IL12RB1, IP6K3, ITGA8, KCNJ2, MMP9, NPL, OLFM4, PLA1A, PLA2G7, PNOC, PSPH, PTGR2, SHISA2, SIDT1, SIGLEC7, SLAMF8, SLC10A4, SLC22A15, TDO2, TNFRSF17, TREM1, TREM2, VEGFD, ZNF223, ZNF738

Column: Table1.xlsx-Table_S5-Table_S5_Model_prediction_results_of_GSE79768
Genes (35): ABCG1, ACP5, ADAMDEC1, ADORA3, APOBEC3B, ARL4A, BTG2, CCL18, CDK8, CDKN3, CSF2RA, CXCR4, CXCR6, DNAJC3, GK, H4C8, LAIR2, LMOD3, MAD2L1, MMP9, MPEG1, MS4A4A, PDE1A, PHACTR3, PILRA, PLA2G7, PTGR2, RGS18, RIPOR2, SAMHD1, SCRG1, SIGLEC7, SLC22A15, SLC25A40, TNFRSF17
